Paper: PMC11884069
Source: Rummagene, which extracts columns of genes from supplementary tables. Genes are given as human symbols even where the study used another organism, and not in the table's order.

Column: 12876_2025_3735_MOESM2_ESM.docx-1-Genes
Genes (30): GRAP2 CD3D CCL5 CD3E EOMES TRAT1 NKG7 THEMIS TBX21 GZMK SH2D1A CD8A APOBEC3H SIRPG TIGIT FCRL6 CD247 SLA2 UBASH3A NCOR2 CXCR6 CCR5 PYHIN1 CRTAM CD96 CD2 ITK CD3G GPR171 GZMM
